Gene lists read by software from the paper's tables and supplementary files (Rummagene). Names were converted to human gene symbols, whatever the organism studied; row order is not kept.

Genes (199): MTMR6, ST6GAL1, QPRT, PLCG1, LYPLA1, CHPT1, PDF, HERC2, CDK8, ENTPD6, SLC19A3, ATP5F1E, ATP11A, DGAT2, SBK1, USP7, PIGT, STT3B, POLR2D, CTSV, BDH2, RFWD3, SETMAR, TP53RK, PDK2, SIRT5, ALG11, DNMT3B, TRMT11, INPP5J, ZNRF2, DAGLA, USP10, CYP4F3, PHKB, PTDSS1, HUNK, SLC6A6, TSSK6, PLOD3, ALG5, ACVR1B, GCSH, ALG1, UBR5, BRSK2, PGS1, DPEP1, ATP6V1E2, USP30, STK38, GNPDA1, XPO6, AMFR, DNMT3A, CES2, GLB1, MAPKAPK5, ERBB3, AGMAT, ALDH2, SGK2, SLC13A3, DGUOK, CSNK2A2, XYLB, FMO4, AK4, AK3, PMM2, ALG8, ACSS1, NPAS2, PIGU, TGDS, GGH, STK4, MLYCD, PHYH, NUDT4, DHODH, SLC2A8, USP36, NARS2, SETDB2, DUSP18, ATP6V1C1, ESD, POLR3E, ACP1, FITM2, PDPK1, NMT2, DARS1, ABHD12, FARSB, ATP6V1H, SCLY, UBA2, ALDH4A1, POLR3F, MARS2, PHKG2, SLC9A8, NANP, SQLE, RIPK2, EARS2, CAMK1D, CMAS, UCKL1, NEK3, ATIC, SETD1A, GLCE, UBE2C, SIAH1, SPHK2, CYP2S1, PLPP6, FADS3, KAT8, TGS1, SEPHS2, DUSP15, AHCY, MDM2, ADK, PPA1, SLC7A1, STAMBP, RPIA, AMT, B3GNT8, NEU1, LARS1, ACOX1, PNPT1, ACSS2, RNF40, PSKH1, NCOA3, MYCBP2, RPE, ABCC1, SLC5A6, ENGASE, ITCH, MOGAT3, LPIN3, ACSF2, FGFR4, SDR42E1, PRKDC, MGAT4B, SLC2A12, POLR1D, RBBP6, SLC25A15, GALNT6, RARS2, POLR2C, POLR2K, PPP1R2, MANSC1, SUOX, GDE1, CTSA, PTK2, DPM1, PTPN1, HTATIP2, EPHB2, SLC25A26, USP40, WWOX, MAP4K2, NCOA6, AFMID, CHDH, PTK6, KARS1, SRC, ADCY3, SLC22A3, DAPK2, AGT, CARS2, HACL1, NIT2, POLG2, AURKA, RPN2, SLCO4A1, PSPH, GOT2, AOAH, GSS, MAPK13
Column: peerj-08-8421-s004.xlsx-Table_1_revise-Gene_name
Caption: 199 genes in the red module  Click here for additional data file

Paper: PMC7020812
